Source: Rummagene, which extracts columns of genes from supplementary tables. Genes are given as human symbols even where the study used another organism, and not in the table's order.

Genes (15): ALDH18A1 BTG1 BTG2 KLF2 LDHA MYC PDCD1 PYCR1 SDHA SDHB SDHD SLC1A5 SLC7A5 TCF7 TXNIP
Column: Table_4.xlsx-GSE210534_TEXvsTEFF-gene
Caption: upregulated transcript in TEX cells. We further confirmed differential regulation of these genes ( **Table S4**)  Expression of selected genes in public data  Click here for additional data file

Paper: PMC10620935
